Paper: PMC5667988 (part 2 of 4)
Source: Rummagene, which extracts columns of genes from supplementary tables. Genes are given as human symbols even where the study used another organism, and not in the table's order.

Column: oncotarget-08-78642-s009.xlsx-Sheet1-Unnamed_8
Caption: enrichment analysis for each of the 6 genes.The gene-set of each gene (Pearson CorrelationCoefficient≥0.2, **Supplementary Table 8**)
Genes (2323): CAD, NSMAF, TSEN54, UBR3, CACNA2D1, MYBL2, PARN, GBGT1, USP6NL, WWP1, SUCLG1, POU5F1, ZNF14, WDR12, LARP6, KAT7, E2F3, ZNF570, FREM1, SHPRH, ING5, ARHGAP45, SUPT7L, ZMIZ2, BIVM, CERS5, SLC35F1, KCNJ12, ARMC2, AUTS2, ATP6V1C1, H2AJ, LFNG, ZNF558, OR7E24, HARBI1, KNG1, ZNF251, PATZ1, SPIDR, HSF1, ADARB2, CA4, PPP1R3B, PSG4, CBLN2, ZBTB9, MYB, KIF5B, ARFGEF1, NFE2L3, PGBD4, ADK, FANCF, WDR82, HOXD11, TMEM38B, PMS2, SLC25A36, KCTD20, NXT1, ZNF789, SH3TC1, HFM1, MKS1, CCDC102A, CAPN13, RALY, PRSS23, ZNF148, RPL23, HKDC1, ACOT11, NUP153, IFT54, GTF2IRD1, SLC19A3, ZKSCAN1, RAB22A, GINS1, KLF7, MPV17L, LEMD2, ACOX3, HNRNPH3, CLDN15, CATSPER2, TARBP1, SORBS1, IZUMO2, ZNF479, CPN2, ZDHHC6, EFNA4, ZNF174, POLR1H, FAM217B, TBC1D5, PLEKHG5, IGF1R, HSPB3, PPFIBP2, GPRIN2, TMEM170B, PRPF3, WWOX, ZNF263, TAL2, VPS35, COQ8A, PHF20, ZNF746, CCDC14, CEACAM5, AMACR, PPP1R14A, ACTR5, CLDN4, BTN2A1, DNAJC15, ABCF2, RRP15, ACAN, PPM1H, COMMD6, FZD7, DDAH2, ICE1, ZNF646, NSMCE1, SEMA5B, HCAR1, POLR2F, ATIC, KRIT1, VIPR1, MGAT4B, MYO18B, ENPP5, AAR2, ASNS, STRIP1, PLEKHG6, SLC35H1, BIN1, IDI2, WBP4, MANBAL, HEATR3, ZNF471, TTR, TRAPPC10, PRR15L, FBXO31, ZBTB2, LYAR, HILPDA, LRRC49, RSL1D1, NUP43, PFKM, ZNF682, IFITM1, SEC14L4, MAP3K7, ERP27, CPSF1, ZCCHC24, WNK2, ADGRL3, ZC3H15, BORA, ZPR1, SLC37A3, DENND1A, DSCC1, LRRC37A3, PLEKHA1, SAP18, UNC93A, ADAM32, ARL2, DDX51, FCGRT, SLC26A2, VMAC, FCSK, SNX4, SRGAP1, RPP40, POFUT1, RBMXL2, ZXDC, ASGR1, TM9SF4, SRRT, GPX2, ZNF91, AARS2, RNF6, TMED4, MYO1A, MINDY4, CDK19, GPD1L, DNMT3A, SULT4A1, PKLR, PCK1, WASHC5, FOXP4, SPG7, CCDC142, ETV4, DDX10, RBP1, RAPGEF2, OLFM4, SV2C, NR1D2, E2F4, NOP53, MATN4, IMPDH1, PLXNB1, ZNF254, DARS1, CALML4, CBX3, TMEM177, FMO4, IGSF3, SLC23A1, ZFP14, AGT, ZSCAN12, SLC6A6, ISX, TBC1D4, TMEM98, IFT57, HIF3A, ZNF71, DGKD, ESPN, ATG2A, SAYSD1, PDS5B, RNF43, TMEM243, PLAG1, CA10, DGCR2, SARM1, ERCC3, EIF3E, PEX16, CELSR3, KANK1, SLC7A4, ASB13, KIAA1958, SFXN4, TP53RK, ANO9, NXF1, CLPB, NOL10, ZNF786, TMEM117, GTF3C3, NEDD4, WDR77, MMP24, ZNF565, MAU2, ZNF141, CDAN1, SLC25A27, NINL, RNF220, CHST13, RNF182, RALGAPA2, SEMA6A, MDN1, EPHB1, PPARGC1B, SLC7A6, EEPD1, DENND5B, PTK7, RPN2, EIF3J, VPS4A, SPAG1, RAB40B, LARGE2, SPRYD7, TMPRSS2, PHYHIPL, DDX18, CREBZF, LDLRAD3, BRINP1, NAIF1, NOL8, FBN2, GCLC, TMEM150A, UTP14C, CTTNBP2, LMAN2L, ZBTB3, MTURN, PPDPF, TRIM52, CMSS1, SQLE, SLC29A3, PAXIP1, AKT2, CAPN10, KBTBD7, SLC45A4, PRDM2, ZNRF3, TSC22D1, DGAT2, ZNF99, ASXL1, NDUFAF4, MYOM3, PUS7, TGFBR2, AFAP1, SUSD3, AGMAT, WIPI2, UBR5, CAMTA1, KRT23, UCKL1, ITFG2, TMEM260, CEP41, NFATC3, STAU1, ASIC2, RRP12, CPSF4, UBOX5, PMM2, QTRT1, ACSS1, ZNF675, ZNF572, KDM2B, MEX3A, MYRIP, PCBP4, ARHGAP42, SRCAP, ZNF550, PDCD5, PROX1, SLC25A32, AP4M1, RPS3, NPEPL1, COL9A1, PARD6B, PDP2, ZNF518B, CCDC122, CGN, AVL9, CEACAM3, FITM2, RNASET2, BCL2L1, IGDCC4, POLR2J2, IYD, CYP2D6, AP5Z1, XYLB, TCF7, CATSPERQ, ARHGAP28, RLN2, OR51B4, ZFP28, TCF20, GOLIM4, HELZ, HMGB1, CKMT2, DNM3, GRWD1, COA3, THYN1, ZNF273, BICRAL, RNF32, DNASE1, CBFA2T2, BEST3, NRXN3, PDK4, PPP6R3, SLC39A2, SLC3A2, PTF1A, CNNM3, OVGP1, MRE11, SLC7A5, PPM1E, GGTLC1, ADGRF4, VARS2, TBC1D24, EYA1, SOX12, FASTKD4, PHC3, PRDM11, PUS1, RELL2, ARID3A, LIPE, TMUB2, CASC3, TMT1B, FAAP100, PCK2, MPST, RBMS1, ZNF747, GTF3C5, C2CD2, STAT5B, AIFM3, DOK4, DNAJC2, POLR1G, ZNF43, RRN3, SYT7, BID, IQCE, ZNF621, KCNA5, ESRP2, SMOC2, DPH2, BLOC1S4, SNCAIP, PHF14, RAG1, UBE2D4, SIAH1, TTC27, SMARCD2, RPS7, ARFRP1, LARS2, HACL1, UBE3D, ZNF773, PPARG, DSN1, NABP1, TYW1B, TBX10, SLC24A5, EPHB2, GRAMD2A, SLC30A2, SETD6, TJAP1, TPP2, MEPCE, WDR35, KCNA2, TTC14, P2RY2, AGAP1, RNF40, ZNF350, TUBE1, IL12A, HAAO, PBLD, POLR3H, ANKDD1A, LRP11, CNOT11, DNAJB12, PRKDC, THRB, MAP1LC3A, SACK1D, PBX1, RBM12, STK4, ABCF1, SLC4A1AP, REPS1, AQP12B, NEU1, ANKRD27, PAXBP1, PLCB4, STARD7, PHF20L1, NGEF, EIF2B5, GSS, NFAT5, ITPKC, OXTR, LRRN1, RAB11FIP3, NFIX, EGLN2, COMMD7, GOSR2, YTHDF3, TRIB3, CPT1A, RNF114, ZNF660, POGK, EEF1AKMT1, TIGD7, EPM2AIP1, ARHGAP39, POLRMT, COMT, OXGR1, ARFGEF2, TAX1BP1, ZNF629, ZNF764, STK25, ZNF595, DHX37, KHDRBS3, SSBP4, KLRG2, MOGAT3, RUSC2, STRBP, FARP1, SLC25A10, COPS5, SLC20A2, CBLL1, LYRM2, AKAP11, HM13, CDC16, ZNF337, ZNF549, MLLT6, POLG2, ASB1, TLE2, LLGL2, COPS6, RARA, ITGA8, PLAGL2, HSPBAP1, SPIRE2, ZNF233, CAPS, ZNRF2, SOX4, KHSRP, NCOA5, MCUR1, RB1CC1, MKLN1, ALDH4A1, VPS51, SALL4, ZNF462, ATP13A3, MACROH2A2, SSH2, ZFAND4, GLYATL1, UCHL3, ZNF250, NSRP1, CPPED1, METTL13, GRAMD1A, AKAP1, CAMK1D, SH3D19, GBX2, OXCT2, PDE6A, TTLL4, NPAS4, CCDC89, PISD, ABCC2, NKIRAS2, KMT2B, WNT2B, HSP90AB1, STK36, CDK13, TMC7, ZBTB49, DUSP8, CUL1, TBCC, WNT5B, SCARB1, OVOL1, CAMKK1, LGALS14, ZNF12, PGBD5, PARG, VAV3, PIK3R1, PFDN4, ZC3H4, CCDC34, BLCAP, MYO15B, TMEM37, KLC4, HS1BP3, EDEM2, LTO1, ZNF142, PROCR, GAB1, GAS2, PSME3IP1, URI1, PKP3, FOXN3, IQCB1, U2SURP, CTSV, PTPN1, TUBB1, B3GNT3, PDCD4, LGI4, SCAP, NCOA3, SLC2A12, BMF, CHEK2, PRR15, CHMP4C, GPR157, FGFR3, RABEP2, ACSF2, TMEM248, CTSA, GPS1, TFDP2, ASTE1, STXBP4, PTP4A3, GPR160, CLCN7, FABP6, AOAH, CLNS1A, ANKS1A, SNX33, OSBPL2, ITIH5, WNT11, GCSH, SCLY, ZGPAT, YTHDF1, INTS6, SEMA5A, EVA1A, DACH1, GLDC, SEMA6D, CTU1, GRK3, CEP68, MAN2A2, PAQR5, BCL9, SATB2, RPL30, NUDT16L1, PITX2, ANKRD13B, SYNE4, IFRD1, CEBPB, TSPEAR, PRELID3B, UTP23, GGH, KDM7A, CACNB2, ZNF334, ZNF514, MTERF1, PARP4, GPAM, ABCC10, RAB24, RPP14, USE1, RNF212, TDRKH, ZNF419, SNRPC, CEACAM8, POLQ, ATR, RPL7L1, TMEM8B, TOMM34, MSS51, SPDYE3, BCAS4, UNC45B, CCDC88B, NUAK2, PDXK, POLR1D, DENND1C, ZNF398, ERBB3, UBAP2, SSB, MTCL2, ZMYM2, TMEM139, MTCH2, APCDD1, ABLIM2, ZNF528, SENP3, POLR1F, LRRFIP2, PUF60, MAPKAPK3, TNFSF11, UPF3A, PPP1R14D, HSPE1, ELF3, MANSC1, VIRMA, TBX2, CHD7, ZNF280A, RPRD1B, MCM9, NKAIN3, DPEP1, SYN3, PLPP6, CLN3, MTMR11, ZMYND8, PUS10, MROH1, MED13L, FHDC1, PIP5K1B, MGA, ARMC5, USP30, EPHA1, CABLES2, SLC25A13, DDX27, ACSL5, RMND5A, DPYSL5, MARVELD2, MYORG, PRMT7, EIF4EBP2, CYP20A1, STX3, TMEM176B, NEIL1, ASL, PRELID2, ZNF503, ZNF219, MON1A, FAM234A, UTP25, DHX8, NOLC1, PRMT3, OLFML2A, TCF3, ESRRA, ZNF676, AP2A2, ALG3, KLHL23, POM121, MAPKAPK5, SMG1, PIGU, SMAD7, XPO5, RNF44, RRP9, ZFP64, PCID2, TMEM41A, PRKAB1, DHRS12, UTP6, GDPD5, VAV2, ZNF530, SLC12A9, DDX56, F2RL2, TAS2R4, ACSS2, MEGF11, MTG2, BOP1, ABCC6, DENND11, SDC4, SOWAHC, SGK2, CH25H, SKA3, PRKCD, ZNF830, PPP1R2, GLYCTK, SMPD2, CSNK1E, SFT2D3, LARP4B, LRFN2, CNOT1, TIGD1, ADCY3, ORAI2, ABHD12, ABCC5, ARIH2, TTC17, OTULINL, SLC1A7, TRAPPC9, OGG1, CPNE1, DAB2, UBE2C, ARRB1, LRFN4, NIFK, GDF11, ZNF708, AXIN1, YAP1, PPP1R14C, DHX35, PGS1, ZNF3, NRG2, NANP, TULP4, KBTBD2, CLPTM1L, FAM171A1, FABP1, KIF16B, SLC26A11, OGA, SRSF1, CYP4F2, ANXA9, CCDC172, AATF, RAB40C, GLCE, HNF1A, HSF2, PHKG2, SLC17A9, FOXO3, HDAC10, DCAF4, AGXT, PTCD1, E2F1, DHCR7, TMUB1, NAV2, THSD4, FAM153A, FOXF2, PANK1, LRP1, TSC22D4, EDNRB, GTF3A, BRD1, DOP1A, BRI3, MTMR4, TRIM73, SLC26A3, ERICH5, LTV1, ZNF492, TRIM39, TH, MCM8, TPD52L2, BRPF3, APOC2, PPP1R3D, ZNF85, KCNK17, RIDA, RPIA, ZNF607, CEL, TMEM150C, NUDT14, NOTCH1, HDAC2, KIF3B, PABPC1, RFFL, UMPS, TTPA, ZSCAN18, SANBR, BECN1, SND1, HNRNPA0, THSD1, STOX1, CHERP, NECAB3, SLC13A3, COL9A3, ENAH, YWHAB, DNMT3B, PRDM13, DAGLA, MB21D2, PMEPA1, CHRM2, ZNF133, PFDN6, USPL1, TMEM45B, LPIN3, BBS10, HNF4A, NDUFAF6, PTK2, ATOH7, DEFB1, SRC, SRSF12, DOC2A, TMEM184A, AARSD1, NES, CENATAC, CPAP, TMPRSS6, EEF1D, MICAL3, ANKRD16, RIPPLY3, CRIPTO, PROSER1, SMDT1, SPATA13, PPP1R12C, SLC38A11, KAT6A, AKAP8L, HMGCLL1, SLC4A2, NPAS2, SPATA25, CKM, CTSH, PELI2, STK24, CYP4A11, AURKA, POU2F1, CYCS, CCDC170, CERS4, GALNS, PRSS50, MYC, ALKBH4, SULT2A1, TAF1D, SLC19A2, SPINK1, PIGT, RNASEH2B, BRSK2, AFDN, PRR14, CAMSAP3, ANKZF1, MAP3K20, ANKIB1, NEBL, CEP162, HOXA3, PALM2AKAP2, AMMECR1L, TBP, CHPT1, VPS13B, LRRC19, ATP9A, PDP1, IHH, KCNAB2, CARD14, IPO5, PACSIN3, ZNF256, LY75, ZFP69B, EFCAB3, MIEF1, FOXF1, DNHD1, THRA, FOXQ1, ZNF529, GPR19, NMNAT2, HOXA2, RASGRF1, DYNLRB1, ATAT1, CEBPA, OTUD6B, TFEB, PLAGL1, PSMD7, PPP2R5D, LSM8, SRPK1, EIF3H, EMID1, CCNJ, MAFG, PCDH18, GOSR1, MERTK, TES, ZNF287, OSER1, RBM14, PEX1, PLIN2, MLXIPL, SLC6A4, LUZP2, PNLIPRP2, TMTC4, KLHL3, ZNF322, QPRT, DHRS11, CDH26, RBM28, DDX49, POLR1C, EXOC4, LGR5, EARS2, CACNA1D, ST13, GRTP1, ZNF680, SART1, ABHD1, BAG6, SNRNP200, GREM2, BCS1L, TOPBP1, PTPN3, ZNF608, CUX1, BYSL, CAB39L, AMBRA1, SLC22A3, USP31, EEF2KMT, SEC63, VWA8, PDRG1, NUP98, TCFL5, DHTKD1, LAPTM4B, ZNF768, MIOS, CXADR, OBI1, IRF2BP2, TEPSIN, TSEN2, PPT2, ECHDC2, PSMA7, ZNF577, SUN3, SCRIB, CYP27A1, FGGY, DUS1L, FAH, BRAF, PEPD, DHX38, SERPINA10, CAMKV, ZNF234, ZNF37A, ZNF738, SESN3, SLC38A4, RHOU, SETD1A, CHD6, RGS5, COG5, TTI1, ADRM1, LRRC75A, FAT2, FOXK1, NUMA1, PEX5, TRMT6, ZNF696, MCF2L, B3GNT8, KMT5C, ADAMTSL2, WDR74, CRLS1, CDKAL1, MED30, MAP3K2, ZNF500, LNX2, HSPA12A, DAPK2, PSG7, EP300, BRD7, EFHC1, PIGZ, CELF3, TM9SF2, DTNBP1, ADCK5, ABCC4, NSUN5, SS18L1, WDR17, C2, PDGFD, MISP, VEGFB, TSC22D2, PSG6, DTX4, ZNF526, SLC5A6, KMT2E, ATP7B, FOXD2, GABRR1, GATD1, WRNIP1, CPNE2, SLC39A5, MPP7, SPHK2, LRATD2, HEATR1, GZF1, PKHD1, ADD3, MDC1, CTNNBL1, ZNF525, LRRC36, KCNJ14, DCAF13, CCS, ANKRD9, MED20, DUSP18, RBP2, TOP2B, CAPN7, KIF12, NARS2, USH1C, PEDS1, DLX4, SCAND1, MARS2, PXK, GCC1, NAA16, QTRT2, USP49, BDH1, NDFIP2, AKAP8, SUZ12, NHLRC3, MRPL9, SEMA3C, NAAA, GET4, DNAJC5, ZNF689, PPFIA3, ENTPD6, SERINC5, KLF5, GHDC, CYP4F8, ATG4B, ZNF117, JUN, CLP1, RECQL5, QTMAN, DCUN1D2, KANSL1, SHC3, SSRP1, ID1, PBX2, ANGEL1, DECR2, FBXO46, EGFR, GP5, CSTF1, ENPP1, NME6, ZNF302, HS3ST4, ARHGEF18, MYEF2, BIRC7, ROMO1, ATP6V0A1, CDHR3, CDIP1, TRIO, ATG9A, DLGAP4, PLA2G12B, GPR20, ZBTB38, IGF2BP1, EDN1, SNRPB2, BAHD1, PTDSS1, EFTUD2, KLHL41, LRPPRC, TRAF5, CYP2S1, MEA1, NUP42, ADH4, LANCL2, MORC2, CIBAR1, ACR, NOTUM, GPATCH1, REEP1, TEKT5, MUC20, TBC1D13, HSPD1, SMTNL2, HENMT1, MTRF1, TMEM120A, RAB32, FBXO41, ERGIC3, FNBP1L, POLR1B, LSMEM1, RHPN2, SCRN1, ZNF282, UMODL1, JARID2, ZNF107, OGDHL, RTKN, ZNF212, GRM8, CHFR, RNLS, ACKR3, GRHL2, ASB14, RCC1L, RAE1, PDK2, ZNF347, DBI, RALA, CHCHD3, USP12, CTSF, GK5, ZSWIM1, SLC22A11, TMEM192, CUTA, GPCPD1, TMEM74B, CLU, RAD51D, MLYCD, PDZK1, GLYR1, DMTF1, GARRE1, ZNF74, KLHDC3, LRP1B, ZSWIM5, CDHR2, COL4A3, LBR, MFAP2, SLC41A3, CROT, PGPEP1, AK9, PVR, PDE7A, CRYGS, KIDINS220, NUBPL, HSF2BP, PCDH8, ZNF439, CMTM8, SHANK2, SRF, SSBP1, SLC22A5, TUBGCP3, ASCL2, NPFFR2, LZTS3, COBLL1, FTO, ESPNL, DIS3L2, MALSU1, CUEDC1, CRTC3, WFDC1, CXCL14, MYBPHL, ARHGEF7, VEGFA, HPS6, TPX2, HIC2, PAPLN, CTNNA2, POLR3E, PRAP1, FBXL12, SLC2A9, PTBP3, PILRB, SYDE2, NSMCE4A, GORASP1, CDIPT, REXO4, PIWIL2, DEPTOR, CDK8, CTDSP2, CA3, ITCH, NDRG3, SMPD3, ZPBP, RAD52, ST6GAL2, VIL1, TRIM13, CFDP1, CEBPG, MYO7A, SERF1A, LCMT2, ANAPC1, ANKRD26, PCP4, TMEM63A, EPB41L1, VAPB, SH3BGRL2, FAM117B, MACROD2, CDH9, DIDO1, PLEKHG4, KIAA1217, TELO2, SLC37A4, SFXN5, ZNF34, CUL4A, PDZD7, TRMT11, NBR1, RBM12B, SLC2A4RG, NPTX2, NAT9, PSKH1, PHACTR2, FBXO2, POLDIP2, NHEJ1, THEM6, MTIF2, DYNC1LI2, ZNFX1, CBLN1, ANKH, SEPHS1, USP7, SIRT2, CCDC97, CMTR1, ZNF318, DNAAF5, VPS41, RNPS1, ZNF566, NOD1, MYLIP, COLEC11, RBM6, KBTBD6, TRIP6, BZW2, MYO10, ESF1, MRPS33, AS3MT, CLDN3, CXXC5, SUCLA2, CEACAM6, APLF, FIGNL1, SERINC3, FJX1, MCMDC2, IFT88, AQP1, PLPBP, PYCR3, NDUFC2, PRKAR1B, CALML3, UNC5CL, RIPPLY2, STRA6, ANKRD23, SHROOM1, NEURL2, NCOA6, HUNK, E2F5, ATP11A, HS6ST1, KCNMB3, TNFRSF25, ART4, ATP5F1E, SMYD5, XPO4, CDKN1B, TG, EFNA1, TRMT61A, ZBED3, TSPAN33, UBN1, SPSB3, ADAT2, AHCY, INPP5J, NYNRIN, NR1I2, DARS2, CDH1, ST14, CES2, MAVS, MIPEP, ZNF480, SEPHS2, SKIC3, DDX28, LIMS2, GATAD1, CRCP, TUT1, FZD5, SMG5, PLA2R1, PRDX5, MED22, CDYL, CCT6A, MGRN1, ALKAL1, RTEL1, MAPK13, PDPK1, TMEM216, PRKAR2A, METAP1D, ACOT8, ZSCAN25, SLC7A8, ACVR2B, RAB3GAP2, SLC9A8, ST6GAL1, MRPS31, WIZ, WDR27, NCBP2AS2, JUP, HECA, SENP6, RTP3, TSHZ1, CD81, MIMS2, NKD1, PTPN4, YTHDC1, WDR33, OSBP2, SORL1, HERPUD2, GLCCI1, CDX2, LRATD1, TGFBRAP1, RCE1, ARHGAP35, TMEM44, ZNF335, APMAP, TNS3, ETNK2, OSGIN2, RBM39, BMP5, SF3B3, HMGCS2, HSPH1, PKDREJ, ENGASE, GRB7, RBM26, ARAP1, CDK20, ROCK2, RDH12, UBP1, EMILIN3, TGOLN2, BBS5, SUGT1, ARL11, TNPO3, CDK5RAP1, ASXL2, HAVCR1, HPDL, RSPH14, ELF1, SLC39A4, NCBP2, FDX2, TFCP2L1, NRN1L, ACTR3B, LAMP1, ZNF429, ZNF423, PXMP4, GNAS, PHACTR3, PDE3A, ZNF345, CAMKK2, FGFR4, ZNF253, DNTTIP1, ABCF3, CES4A, CCR6, IP6K2, WDR3, UBTF, DDX50, CCNE1, LRRC8D, VASH2, DDC, MRPS24, FBXO17, PCIF1, ENTPD5, PIWIL4, EIF3B, CYP2D7, RETREG1, NEDD4L, SUPT20H, NCOR2, ZNF585A, FADS6, ZCCHC14, ABCB1, CACFD1, TRMT13, NCAPG2, GRM3, RAB11FIP4, PARD3, PPRC1, SNX21, ERAL1, AIP, MRGBP, AIMP2, SETDB2, RNF157, BTBD9, RPUSD1, CEBPE, PSD4, CPN1, GNL1, R3HDM2, STK40, COL2A1, FERMT1, LRRC20, UNK, ZBTB18, ZNF208, MFAP3L, AXIN2, FAM184B, MSH5, ELAPOR2, SELENBP1, BUD23, PLOD3, AMOTL2, GGCT, CHDH, MXI1, WDR46, NOL4L, RBBP6, GPR35, FRAT2, GALNT11, EEF1G, EPB41L4B, TEX261, SMARCC1, TRPM6, EPDR1, PM20D2, COASY, CYP4F11, TGIF2, ARAP3, PLTP, FARP2, EPS8L2, STK35, ZNF512B, ELOVL5, PRDM4, ARL10, ARRB2, NUFIP1, PRAC1, ZFP36L2, TUG1, CNOT4, ZNF623, RIOK1, ACAD9, TOX3, CCDC183, SLC5A11, KHK, ANKRD49, JAG2, RHEB, CEP164, ASPSCR1, GUCY2C, DZANK1, ENTREP2, POLR2C, THNSL2, LSG1, MPHOSPH10, MAPRE3, SNX7, OR8B8, TBC1D22B, GDF10, SMPD4, USF3, MARK1, PARD3B, VIPR2, DCHS1, USP42, ARHGEF10L, NHERF1, AREG, SLC2A8, POR, SPDYE1, EPB41L5, MACC1, ATP10B, SLC7A10, TSC2, LGR6, SPACA3, EXOC7, GPHRA, GNL3, TMEM97, KMT5B, PPP1R9B, ZNF430, PC, EXOSC5, EPC2, IKBKB, FTL, MRPS9, PNO1, PTCH1, SLC7A1, UBXN7, ZNF324, DNMBP, ZNF415, TOP1MT, CLSTN2, ARFGAP1, BABAM2, RAB11FIP2, F7, MICAL2, PSPH, ING3, CERK, HSD11B1L, RBM42, CYB5B, ACSL6, NUCLEOLIN, KCNK5, PRLR, ZNF598, RPUSD3, WDR83, PCMTD2, POLR2I, CFTR, CDHR5, SPECC1L, SLC52A2, UGT2A3, EHMT2, TBC1D14, CLEC3B, GIGYF1, NELFCD, DET1, UBAC2, GGA2, SETD1B, NKD2, ZBTB24, TUFT1, PHOSPHO2, KRT15, ERF, IFRD2, SYS1, DNAJC30, CRAMP1, SERPINA6, PDE8A, XRCC1, PAH, PLEKHA4, GARNL3, CHCHD7, RBP4, RBM48, VMA22, MICAL1, RANBP10, ZC3HC1, ZNF606, SPATA2, ZNF48, GID8, NIT2, NEU4, DPH6, XPOT, FBL, PPP1R35, FBXL18, ELAVL2, CCZ1B, PHF3, CIAO1, RRS1, RNF216, REPIN1, PTPRD, TEAD3, DTNB, ZDHHC23, CHRM3, HOGA1, STX16, TAS2R50, SCCPDH, RAPGEF4, KCTD16, INPP5A, TTPAL, SLC29A1, BRMS1, SF1, TRIM56, ZNF7, EIF6, ZNF92, YEATS2, TBC1D32, MME, ERMARD, HGH1, TBCB, TAF8, H1-0, ZHX3, EREG, MAP3K4, CHMP4B, GRINA, OXR1, THAP11, DUS4L, EIF2AK1, TAF4, L3MBTL1, PID1, TSN, BEND7, MAP3K11, RTF2, HPS4, DGAT1, POU4F1, NDE1, OCA2, RGS9BP, GGT7, TESMIN, ADNP, DOCK6, PARS2, RNF113B, AMT, PRSS8, MTHFSD, STAU2, SAE1, IFNLR1, TARDBP, CELSR1, CRMP1, RASL10B, GRB14, UPF1, KLHL29, HGS, STRN4, DAPL1, RUBCNL, CLASP2, TATDN2, TOP1, NRXN2, TINAG, NIP7, CXXC4, LIN7B, CCND3, SCT, NR0B2, NEK3, IL34, ADGRG1, TET3, TRPC4AP, LCN12, CHN2, SLC25A15, GABRA5, PRPF6, SYCP2, CPNE7, NHERF4, MOCS1, CLCN2, GPATCH4, CISH, HIBADH, LSM14B, DPP10, PTPRK, INPPL1, PASK, LRRC2, ZNF502, ANKRD10, FOXE3, LSM14A, MYH7B, ETS2, WASF3, FGB, KALRN, ZNF2, NMUR1, TACC2, AQP7, PXYLP1, ATAD2B, YAE1, DAGLB, CSE1L, TM4SF5, EEA1, TMEM198, ZDHHC4, TYW2, GIPC2, ASAP1, ENPP3, COCH, ELN, PLBD1, CDCA7, ACTR8, INO80D, TRIM44, FAAP24, LRP4, SECISBP2, KIAA1549, DHRS3, RAD54L2, UQCC1, HCN3, DNAJA3, CCDC121, RSU1, ZNF507, MNX1, VWA1, MRPL48, CAMK2N1, CLN5, MED29, CHP2, NUDT4, PTCD2, FLRT1, ANKS3, MTIF3, RPL13, MEST, COIL, H2AC14, CLASP1, IRAK1BP1, GSE1, FNTA, SPPL3, FBXO34, STK38, WDR59, ZBTB39, ARHGEF5, SLC35D4, GMEB2, ATP6V1F, WDSUB1, POU5F2, IL22RA1, KCNS1, NOD2, UBE2I, ZSWIM2, POLR2D, MKRN1, VSTM2L, FAM117A, ZKSCAN7, ZNF681, PTPRO, ZNF582, TTC38, CEMP1, SGSH, GTF2F2, RLN1, ZNF473, GLS, SLC2A4, TMEM186, ORC3, LDLRAD4, SMO, INTS1, ABAT, TMEM209, ZNF790, KCNQ1, NOP58, ZNF394, MROH8, THAP8, FHOD3, DNAJC6, SYBU, TANGO6, PAAF1, ZNF285, PDCD11, LRRC75B, RPS21, ARHGAP44, FZD4, CHKA, SMC3, CEBPZ, COX19, SCAMP5, SLC12A7, GSK3B, DIS3, GNG4, ANKRD46, PROSER2, RPTOR, NUDT1, ZNF513, IP6K3, KMT2C, DIO3, CCDC92, LIG3, DCTN5, ISG20L2, FOXRED2, MPC2, ZNF444, B4GALT5, EBAG9, PKD1L1, ZNF573, FABP3, SLC25A1, FRS3, HERC2, KLHL24, KAT2A, TRIM24, LMTK2, CCZ1, PAK5, F10, SDR42E1, PUM2, MEP1A, NAXD, PLCG1, UBL3, ZNF649, NSG1, EVPL, PAN3, R3HDML, FNBP4, NFS1, EPCAM, EIF2B4, IMMP2L, CHST10, TENT4B, ZNF100, MYT1, RFLNA, ATP6V1C2, PRKCQ, STARD13, NCOA2, ZBED5, ACTL10, RANBP1, KCTD17, WIF1, RPS20, BCL2L10, GPD1, IGF2R, SYNJ2, PLPP3, ZC3H13, HSD11B2, TPRN, BLOC1S5, GGA3, CES1, RBL1, ESRRG, SAP130, CREB3L3, PALD1, NAPB, RRBP1, NMT2, MOCS3, BCL11B, ZNF217, DBNDD2, EEF2K, PROC, MPHOSPH8, MAEL, CSNK2A2, ZNF620, NRIP2, USP35, LRRIQ3, GNA11, AZGP1, SALL1, IFT52, DPM1, MAPRE1, TBX19, QRSL1, ALG8, ZBTB10, PGAP3, ACOX2, DNAH14, SESN1, CEP250, ZNF486, HDAC5, PLEKHJ1, NAALADL1, TGM2, ATP1B3, BRAT1, GPSM2, DUSP16, FGF18, GTF2H1, SHARPIN, ZSWIM3, GATAD2A, CDHR1, USP36, ZNF551, SOWAHA, KLHL8, SSUH2, MYO1H, CYP2B6, UNKL, KAZN, TRRAP, LCOR, CORO2A, CYP4F12, KCNH2, ACOX1, NAT10, GATC, PDZD2, ZNF782, TYSND1, SCFD2, FBXO44, TNPO2, MAP4K2, SLC6A2, MED4, HACL2, PPP1R16A, PRKRIP1, ZNF707, ZNF563, EIF2S2, GPALPP1, MLH1, CARS2, BCL11A, AQP11, SNTA1, TIGD5, IFT74, MAPK14, DLX6, MRM2, EDC4, RBM33, ROBO2, RPRM, RECQL4, ZNF587, RERE, TFAP4, SORT1, ILDR1, PAFAH1B3, MT3, UTP4, NLE1, FAHD1, DRC1, TRIM2, MAPKAP1, LRRC43
